Paper: PMC10854198
Gene lists read by software from the paper's tables and supplementary files (Rummagene). Names were converted to human gene symbols, whatever the organism studied; row order is not kept.

Column: fimmu-15-1287940.nxml-Table_1-Sensor
Genes (10): EIF2AK2 IFIH1 OAS1 TLR3 TLR8 NLRP6 RIGI TLR7 NLRP1 ZBP1
